Gene lists read by software from the paper's tables and supplementary files (Rummagene). Names were converted to human gene symbols, whatever the organism studied; row order is not kept.

Genes (12): CCL2, CCL20, CXCL1, CXCL10, GP5, GP9, P2RY12, PTAFR, PTGS1, PTGS2, S100A8, S100A9
Column: jir-18-14941.nxml-Table_1-Unnamed_0

Paper: PMC12577641
